Paper: PMC4783980
Source: Rummagene, which extracts columns of genes from supplementary tables. Genes are given as human symbols even where the study used another organism, and not in the table's order.

Column: ijms-17-00250.nxml--Gene_Symbol
Caption: to understand the molecular mechanism and processes involved in radiation therapy (Supplementary Table S1, **Table 1**)  Top 20 upregulated and differentially expressed genesSNCACA1XKGYPBHEMGNGYPABPGMFAM46CABCC13FECHISCA1CCDC176AHSPYOD1NUDT4//NUDT4P1RHDFGFR1OP2TSPO2ITLN1KRT1
Genes (18): HEMGN GYPB KRT1 FECH SNCA ITLN1 YOD1 CA1 ISCA1 FGFR1OP2 AHSP TSPO2 GYPA XK RHD BPGM BBOF1 TENT5C
